Paper: PMC12503610
Source: Rummagene, which extracts columns of genes from supplementary tables. Genes are given as human symbols even where the study used another organism, and not in the table's order.

Column: Supplementary_material-Suppl.1-s1.docx-0-Unnamed_0
Genes (17): CXCL8, IL10, IL13, IL15, IL17A, IL17F, IL18, IL2, IL21, IL22, IL27, IL33, IL4, IL5, IL6, IL7, IL9
